Paper: PMC9930367
Gene lists read by software from the paper's tables and supplementary files (Rummagene). Names were converted to human gene symbols, whatever the organism studied; row order is not kept.

Column: 12943_2023_1722_MOESM5_ESM.xlsx-Sheet1-Representative_genes
Caption: Additional file 5: Supplememtary Table 1
Genes (24): IL4R PRF1 EOMES GZMK RORC GNLY CD40LG SOX13 IL23R BLK CD3E IFNG MAF CD28 IL17F FOXP3 IL17A FASLG GZMA CD27 SOCS2 CCR9 RORA GZMB
